Source: Rummagene, which extracts columns of genes from supplementary tables. Genes are given as human symbols even where the study used another organism, and not in the table's order.

Genes (54): LGALS2, GASK1B, RTN1, CX3CR1, SLC8A1, MOB3B, TCL1A, CD47, FCGR2B, MS4A1, TGFBI, TET2, IFI27, MEF2C, DEFA4, CPVL, TOP2A, CLEC1B, HLA-DPB1, BCL11A, TMEM45A, MMP8, IL15, CD86, C3orf38, HLA-DQB1, RHAG, FCRLA, IL1R2, TLR7, OLFM4, CIITA, HLA-DPA1, NAAA, PCSK5, EBF1, RABEP2, MED6, PRTN3, HLA-DMA, OLAH, NIBAN3, HLA-DRA, EHBP1L1, GYPA, CDKN1C, FCRL1, MMRN1, FGF13, HLA-DQA1, SULF2, CEP55, ELANE, WFDC1
Column: cc10554-S1.DOC-0-Gene_Symbol
Caption: (Tukey) to isolate the gene probes differentially regulated between patients with and without SSAKI (**1**)  Additional file 1Gene probes differentially regulated between patients with and without acute kidney injury. Additional File 1 is a table listing the gene probes identified from mRNA of patient whole blood samples that are differentially regulated (up or down) in patients with acute kidney injury versus those without kidney injury  Click here for file

Genes (17): MMP8, ELANE, GYPA, OLAH, CLEC1B, FGF13, IL1R2, TMEM45A, CEP55, WFDC1, IFI27, TOP2A, DEFA4, PRTN3, MMRN1, OLFM4, RHAG
Column: cc10554.pdf-6-Gene_symbol; cc10554.nxml--Gene_symbol
Caption: were upregulated in the patients with SSAKI, relative to the patients without SSAKI (Table **2**)  Gene probes upregulated in patients with kidney injury that predict 'no SSAKI' and 'SSAKI' classesIFI27MMP8OLFM4OLAHRHAGGYPACLEC1BWFDC1FGF13ELA2MMRN1TMEM45APRTN3CEP55IL1R2DEFA4TOP2A

Paper: PMC3388679
